Paper: PMC6411883
Source: Rummagene, which extracts columns of genes from supplementary tables. Genes are given as human symbols even where the study used another organism, and not in the table's order.

Column: 41598_2019_40834_MOESM1_ESM.docx-4-Gene
Caption: the 15 CMD after Bonferroni correction (P < 3.33 × 10−3) (Table 1 and **S1**)  Supplementary Information
Genes (25): SBNO1 ST6GAL1 ESR1 FURIN ANK1 GDF5 MYBPC3 ZBTB38 BAZ1B ADCY5 SIK3 MACF1 SH2B3 ZHX3 L3MBTL3 CTRB1 MPHOSPH9 CALCR PEPD RSPO3 HMGA2 PLA2G6 SCARB2 SSR2 TRIB1
